Paper: PMC4161940
Gene lists read by software from the paper's tables and supplementary files (Rummagene). Names were converted to human gene symbols, whatever the organism studied; row order is not kept.

Column: 11306_2013_Article_580.nxml--HGNC
Caption: rounds for each subpopulation in classification and variable selection for each data set. Table **5**  Most frequently selected variables in the inactive UC versus controlRPS11P6FAM204AIAPPDNAJC15EIF5TTBK2OSCP1C11orf65C1orf51MAPKAP1ARSKNHLH1C3orf35HEBP2DRAP1NPYNPHP4PARP11VSTM1
Genes (17): TTBK2 DNAJC15 EIF5 VSTM1 NPHP4 FAM204A IAPP MAPKAP1 NHLH1 PARP11 NPY DRAP1 ARSK HEBP2 CIART C11orf65 OSCP1
